Gene lists read by software from the paper's tables and supplementary files (Rummagene). Names were converted to human gene symbols, whatever the organism studied; row order is not kept.

Genes (103): ADAMTS5 ADGRE2 ADIPOQ ANGPT2 APCS APOA1 APOB APOM B2M BCAN BMP1 BMPR1A C5 C7 C9 CA3 CA6 CAPG CCDC80 CCL14 CFB CFD CFH CHRDL1 CKM CRP CST3 CST6 CTSV CXCL10 CXCL16 DKK3 DPT DSC2 EFNB1 EGFR ERBB3 F10 FABP5 FGF20 FSTL3 FUT5 GDF15 GDF2 GHR GNLY GPC3 GPI GSN HDGFL2 HJV HSPD1 IGFBP3 IGFBP5 IGFBP6 IL1R1 IL33R ISLR2 KIT KLKB1 LGALS4 LSAMP MAP2K2 MB MBL2 MMP12 MMP2 MMP3 MMP7 MRC1 MSTN NCAM1 NID1 NTRK3 PGAM1 PI3 PIANP PIGR PLA2G2A PLG PSPN RARRES2 REN RGMB RSPO3 S100A4 SERPINA4 SERPINC1 SERPINF2 SLITRK5 SLPI SMOC1 SOST SPINT1 SPON1 TFF3 TGFBI TGFBR3 THBS2 TIMP2 TNFRSF10D TNFRSF1A TNFRSF1B
Column: pone.0255337.s006.xlsx-Proteomics-Unnamed_4
Caption: Table 4, **S6 Table**  Ranks for all features as determined by recursive feature elimination using SVM (SVMRFE).(XLSX)  Click here for additional data file

Genes (1650): ABCA1 ABCB1 ABCB10 ABCC4 ABCC5 ABCG1 ABCG2 ABHD17A ABHD2 ABHD5 ABI3 ABLIM1 ABRACL ABTB3 ACHE ACKR1 ACOX1 ACP1 ACP5 ACSL1 ACSL6 ACTN1 ACTR6 ADAM23 ADAMDEC1 ADAMTS1 ADAMTS10 ADGRA3 ADGRE3 ADGRG1 ADGRG3 ADK ADM ADORA2B ADRB2 AGAP1 AGPAT4 AHCTF1 AHNAK AHRR AHSP AIDA AIM2 AIMP1 AK5 AK8 AKAP12 AKAP5 AKR1C3 AKR7A2 AKT1 ALAS2 ALDH1A1 ALG5 ALOX5AP ALPK1 ALPL AMOTL1 AMPD2 ANK3 ANKFY1 ANKRD44 ANKRD49 ANO6 ANOS1 ANP32B ANTXR2 ANXA1 ANXA11 ANXA3 AP1S2 APBB1IP APLF APMAP APOBR AQP3 AQP9 ARAP2 AREL1 ARFIP1 ARHGAP25 ARHGAP26 ARHGAP9 ARHGEF28 ARHGEF3 ARHGEF40 ARK2C ARL6IP1 ARL6IP5 ARMC3 ARPIN ARPP21 ARRB1 ARSD ARSG ARV1 ARVCF ASCL2 ASF1B ASNSD1 ASPH ASPM ATAD1 ATF4 ATF6 ATG2A ATG2B ATG5 ATP5F1C ATP5F1E ATP5IF1 ATP5MF ATP5MG ATP5MJ ATP5MK ATP5PB ATP5PD ATP5PF ATP5PO ATP6AP2 ATP6V0D1 ATP6V0E2 ATP6V1A ATP6V1B2 ATP6V1G1 ATP8B2 AVPI1 AXIN1 B2M B3GALT2 B3GAT1 B4GALNT2 B4GALT6 BANK1 BANP BASP1 BATF BATF3 BAZ2B BCL2A1 BCL2L11 BEGAIN BFSP1 BHLHE41 BIN2 BIRC2 BIRC3 BLK BLNK BLOC1S1 BLOC1S2 BLVRA BMAL2 BMX BNC2 BOD1L1 BOK BORCS7 BRK1 BTF3 BTF3L4 BTG1 BTLA BTN1A1 C11orf21 C11orf58 C11orf71 C16orf54 C18orf21 C18orf32 C1GALT1C1 C1QB C1QC C1orf162 C1orf174 C1orf21 C2orf76 C3orf38 C3orf52 C5AR1 C5AR2 C6orf120 C8orf88 CA1 CA2 CA5B CACNA2D2 CACNB4 CACYBP CALCOCO1 CAMK4 CAMKK1 CAMLG CAPZA1 CAPZA2 CARD16 CARD6 CARS2 CASK CASP1 CASP3 CASP5 CASP7 CASP8AP2 CASP9 CASS4 CBX3 CBX7 CCDC138 CCDC141 CCDC50 CCDC59 CCDC71L CCL23 CCL3 CCL4 CCN3 CCNDBP1 CCNG1 CCNJL CCR1 CCR2 CCR3 CCR4 CCR6 CCR8 CCT2 CD160 CD180 CD1D CD244 CD247 CD27 CD274 CD28 CD300E CD302 CD36 CD38 CD3D CD40LG CD44 CD46 CD48 CD52 CD55 CD69 CD7 CD80 CD82 CD93 CD96 CD99 CDC42EP2 CDC42EP3 CDCA7L CDH2 CDH23 CDK14 CDK19 CDK5R1 CDK8 CDKN1A CDKN1C CDKN2AIP CDKN2C CEACAM4 CEBPG CEBPZ CEMIP2 CENPQ CEP126 CEP57L1 CEP78 CFAP45 CGAS CGRRF1 CHAC2 CHCHD2 CHI3L1 CHI3L2 CHMP5 CHPT1 CHST15 CHST2 CIAO2A CIDEB CIMAP2 CIRBP CISD2 CISH CKLF CKS1B CKS2 CLC CLDND1 CLDND2 CLEC10A CLEC1B CLEC2B CLEC4A CLEC4C CLEC5A CLIC2 CLIC3 CLK1 CLNS1A CMAS CMKLR1 CMPK1 CMTR2 CNIH1 CNIH4 CNN2 CNOT6L CNPPD1 CNPY3 CNR2 CNTNAP3 CNTNAP3C COA1 COA6 COBLL1 COCH COG5 COL13A1 COL19A1 COL4A3 COL4A4 COLGALT2 COMMD3 COMMD6 COMMD8 COPS2 COPS4 COPS5 COPS9 COQ5 COQ8A CORO2A COX14 COX16 COX6A1 COX6C COX7A2 COX7A2L COX7B COX7C COXFA4 CPNE5 CPOX CPPED1 CPQ CPVL CR1 CREBRF CREG1 CRIP1 CRLS1 CRNKL1 CSE1L CSF2RB CSNK1G3 CSRNP1 CST3 CTDP1 CTDSP2 CTNNAL1 CTSO CTSW CTTNBP2 CX3CR1 CXCL8 CXCR1 CXCR2 CXCR4 CXCR5 CXorf38 CYBRD1 CYP1B1 CYP4F3 CYRIA DAAM2 DACT1 DAPK2 DAZAP2 DBI DBNL DCK DCPH1 DCTN6 DDIT4 DDX3X DDX3Y DDX50 DEF8 DEK DENND5B DENR DERL3 DGAT2 DGKG DGKK DHRS3 DHX29 DICER1 DIP2B DLG5 DLGAP2 DNAAF11 DNAAF2 DNAH8 DNAJA1 DNAJB5 DNAJB6 DNAJB9 DNAJC25-GNG10 DNAJC8 DOCK4 DPM1 DPY19L3 DPY30 DRC2 DSE DTHD1 DUSP1 DUSP10 DUSP2 DUSP4 DYNLL1 DYNLT3 E2F1 E2F3 EBF1 EBF4 ECHDC1 EDAR EDEM1 EEF1A1 EEF1B2 EEF1G EEIG1 EEPD1 EGLN3 EHF EID1 EIF1 EIF1AX EIF1AY EIF2A EIF2S1 EIF2S3 EIF3E EIF4G2 ELL ELMO1 ELOVL4 ELOVL5 EMC6 EMILIN2 ENPP4 ENPP5 ENSA EOMES EPB41L3 EPHA4 EPHB4 EPPK1 ERBB2 ERCC6L EREG ERGIC1 ERH ERLEC1 ERMN ERMP1 ESCO1 ETAA1 ETS1 ETS2 EVC EVC2 EVI2A EXOSC1 EXTL3 EZH2 F11R F2R F8A3 FAM111A FAM120A FAM13A FAM169A FAM171A1 FAM20A FAM20B FAM43A FAM53B FAM53C FAN1 FANK1 FAR2 FASLG FAT4 FAU FBXL8 FBXO39 FBXW2 FCGR1A FCGR2A FCGRT FCRL6 FDX1 FEZ1 FGFBP2 FGFR1OP2 FGL2 FGR FKBP3 FLNB FLVCR2 FMN1 FNBP1L FNDC3A FOLR2 FOS FOSB FOSL2 FPGT FPR3 FSTL1 FUCA1 FUNDC2 GAB3 GABARAPL1 GABRR2 GALNT4 GASK1B GCC1 GCNT4 GCSAM GDF7 GFI1 GFOD1 GFUS GGPS1 GID4 GIMAP2 GIMAP7 GJA3 GK GK5 GLDC GLRX GLRX5 GLT1D1 GLTP GMCL1 GMEB2 GMPS GNAI2 GNAL GNAZ GNG10 GNG2 GNPTAB GOLGA8N GOLGA8R GON7 GPA33 GPATCH11 GPM6A GPR141 GPR15 GPR153 GPR183 GPR42 GPR55 GPR63 GPR65 GPX3 GRB2 GRHL1 GRK5 GSAP GSKIP GSTK1 GSTO1 GTF2A1 GTF3A GUCY1B1 GZMA GZMB GZMH H2AC11 H2AC14 H2AC16 H2BC14 H2BC17 H2BC8 H3-3B H3C10 H3C12 H3C8 H4C13 H4C3 H4C6 HAL HAT1 HAUS1 HAUS3 HAVCR2 HCAR2 HCAR3 HCK HCLS1 HDC HDDC2 HECW2 HELB HENMT1 HEPACAM2 HEPH HERC6 HES4 HIF1A HIGD1A HIKESHI HINT1 HK2 HMCES HMGB1 HMGN3 HNMT HNRNPU HOPX HOXB2 HOXB4 HPGD HRK HSBP1 HSP90AA1 HSP90B1 HSPA13 HSPA14 HSPA8 HSPBAP1 HSPE1 HSPH1 HVCN1 IAH1 ICAM3 ICOS ID2 IDH1 IFI27 IFIT5 IFITM1 IFNG IFRD1 IFT20 IFT70B IGBP1 IGF2R IGFBP7 IGLL5 IGSF9B IKBKE IL12RB1 IL16 IL1B IL2RB IL31RA IL32 IL4R IL6R IL7R IL9R ILDR1 INKA2 IQGAP1 IRAG1 IRF1 IRF4 IRS2 ISCA1 ISG20 IST1 ITGA1 ITGAE ITGB7 ITM2A ITM2C ITPK1 ITPRIP IVNS1ABP JADE1 JAK1 JAK2 JAML JARID2 JCHAIN JPT1 JRKL KAT2B KAT6A KAT7 KATNA1 KBTBD7 KBTBD8 KCNA2 KCNA3 KCNE3 KCNJ2 KCNN4 KCTD10 KDM3A KDM5C KDM5D KDM6A KDSR KIAA0513 KIAA1586 KIAA1958 KIDINS220 KIF11 KIF14 KIF15 KIF5C KLF6 KLF8 KLHDC2 KLHL21 KLHL5 KLHL6 KLHL9 KLRB1 KLRD1 KLRF1 KNL1 KRCC1 KREMEN1 KRR1 L3MBTL4 LAMA2 LAMP2 LAMTOR3 LAMTOR4 LAPTM5 LARP7 LBH LBR LDHA LGALS1 LGALS12 LGALS3 LGALS8 LGR6 LHFPL2 LITAF LLGL2 LMNA LMO2 LMTK2 LNPK LNX2 LOC102724159 LOC102724200 LONP2 LOXL3 LPAR6 LPCAT1 LPGAT1 LRRC40 LRRC43 LRRC8C LRRC8D LRRCC1 LRRN3 LRTM3 LSM1 LSM3 LSM8 LSP1 LTAP1 LTB4R LUC7L2 LY75 LY96 LYN LYPD2 LYRM2 LYST MAML2 MAN1A1 MANF MANSC1 MAP3K1 MAP3K2 MAP3K20 MAP3K5 MAP7 MAP7D2 MAPK3 MAPKAPK3 MARCHF9 MARCKS MATK MATR3 MBNL1 MCC MCL1 MCM3 MCOLN2 MCOLN3 ME3 MED7 MEF2A MEFV MEPCE METTL5 METTL9 MFAP3L MFHAS1 MGAT3 MGAT5 MGST1 MGST3 MICAL3 MICU2 MID1IP1 MINPP1 MITD1 MKKS MLC1 MLF2 MLLT3 MLYCD MME MMP8 MMP9 MMRN1 MMRN2 MOB4 MOCS2 MPEG1 MPP7 MPPE1 MPZL3 MRFAP1L1 MRPL13 MRPL15 MRPL21 MRPL22 MRPL32 MRPL35 MRPL40 MRPL45 MRPL47 MRPL48 MRPL50 MRPL57 MRPS21 MRPS23 MRPS33 MRPS35 MRTFB MS4A1 MS4A2 MS4A7 MSL3 MSMO1 MSN MTARC2 MTERF2 MTHFD2 MTMR10 MTR MTX1 MUC16 MUL1 MXD1 MYADM MYBL1 MYC MYCL MYCT1 MYL12B MYL4 MYL6 MYLIP MYNN MYO1F MYO5A MZB1 N4BP3 NADK NADSYN1 NAT1 NBEA NCALD NCAM1 NCF1 NCF2 NCF4 NCOA1 NCOA2 NCOA3 NDEL1 NDST1 NDUFA5 NDUFAB1 NDUFB1 NDUFB2 NDUFB3 NDUFS4 NDUFS5 NEDD9 NEIL3 NELL2 NFKB1 NFU1 NFYB NHERF1 NHS NIBAN1 NINJ1 NIPSNAP3A NKAPD1 NKG7 NKRF NLGN4Y NLRP12 NMD3 NME2 NME4 NMUR1 NOG NOL7 NPC1 NPDC1 NR4A2 NRAS NRCAM NRG1 NRXN2 NSFL1C NT5DC2 NT5E NUAK1 NUAK2 NUDCD1 NUDT4 NUP153 NUP50 NUS1 NXT2 OBI1 OGFRL1 OPTN OSBPL10 OSBPL2 OSBPL5 OSBPL9 OSTC OXR1 P2RX4 P2RX5 P2RX7 P2RY1 P2RY6 PACSIN2 PADI4 PAFAH2 PAG1 PAIP1 PALLD PANX2 PARM1 PARP1 PATJ PBXIP1 PCDHGA10 PCDHGA11 PCDHGA12 PCDHGA9 PCDHGB5 PCDHGB6 PCDHGB7 PCMT1 PCNP PCYT1A PDCD10 PDE3B PDE4B PDE7A PDGFD PDK4 PDZD4 PECAM1 PELI2 PEX2 PF4 PFDN4 PFDN5 PFKFB3 PFKFB4 PGAP1 PGD PGM1 PGM2L1 PHB2 PHC2 PHF5A PHLDA1 PHLDB2 PHTF2 PID1 PIGB PIGK PIK3CD PILRA PILRB PIM3 PITPNA PITPNC1 PLA2G4C PLAAT3 PLAAT4 PLAUR PLEKHF1 PLEKHG3 PLEKHG7 PLEKHO1 PLEKHO2 PLIN3 PLIN4 PLXNC1 PM20D2 PMAIP1 PNP PNPLA4 PNRC2 PODN POFUT4 POLB POLR1D POLR2K POLR3GL POMP POP5 POU2AF1 PPA1 PPIA PPM1A PPM1K PPM1L PPP1R12B PPP1R15A PPP1R17 PPP2R2B PPP2R5A PRDM1 PRDM5 PRDX1 PRDX4 PREX1 PRF1 PRKACB PRKAR1A PROK2 PRPF4 PRR5L PRSS23 PRSS57 PSMA2 PSMA3 PSMA4 PSMA6 PSMA7 PSMB1 PSMC2 PSMC6 PSMD10 PTAFR PTBP3 PTCRA PTGDR PTGDS PTGER2 PTGER3 PTGES PTGES3 PTGFR PTGFRN PTPN13 PTPN22 PTPN4 PTPRA PTPRB PTPRE PTPRG PTPRO PTRHD1 PTTG1 PUDP PUM2 PVR PYCR1 PYGL PYHIN1 PYURF QKI RAB11FIP1 RAB11FIP4 RAB20 RAB27B RAB31 RAB37 RAB3D RAC2 RAF1 RALGDS RAMP1 RAN RANBP6 RAP1B RAP2A RAPH1 RARS1 RASGEF1B RASGRP2 RASGRP3 RASSF1 RASSF2 RASSF4 RASSF5 RBBP8 RBIS RBL1 RBL2 RBM10 RBM25 RBM4 RBP7 RBPJ RBX1 RCAN3 RCN2 RCSD1 RECQL REEP1 REEP3 REL RELL1 REXO2 RFLNB RGCC RGL1 RGS2 RGS3 RHOC RHOG RIN2 RIPOR3 RLF RMDN2 RNASE1 RNASE2 RNF11 RNF115 RNF135 RNF14 RNF141 RNF144A RNF169 RNF4 RNF7 RORC RPF1 RPF2 RPGRIP1 RPL11 RPL12 RPL13A RPL14 RPL15 RPL17 RPL21 RPL22L1 RPL23 RPL24 RPL26 RPL26L1 RPL27 RPL27A RPL3 RPL30 RPL31 RPL34 RPL35 RPL35A RPL36A RPL37 RPL39 RPL4 RPL41 RPL5 RPL6 RPL7 RPLP0 RPRD1A RPS10 RPS11 RPS12 RPS13 RPS14 RPS15A RPS17 RPS18 RPS20 RPS21 RPS24 RPS25 RPS27 RPS27A RPS27L RPS29 RPS3 RPS3A RPS4X RPS4Y1 RPS6 RPS6KA5 RPS7 RPS8 RPSA RSL24D1 RSPO3 RTKN2 RTRAF RUBCNL RWDD1 RYBP S100A10 S100A11 S100A8 S100P S1PR3 S1PR5 SACM1L SAMD12 SAMD3 SAMD9 SAMD9L SAMSN1 SARNP SASH1 SBDS SCOC SDCBP SEC11A SEC11C SEC14L1 SEC62 SEL1L SEL1L3 SELENOH SELENOK SELENOS SELENOW SEMA3G SEMA6B SEPTIN6 SERPINB6 SERPINI2 SESN3 SETD3 SETX SEZ6L SF3B6 SFR1 SFXN1 SGK1 SGPP1 SGTB SH2B3 SH2D1B SH2D2A SH3KBP1 SH3RF3 SHLD2 SIGLEC7 SIGLEC9 SINHCAF SIT1 SKIC8 SLA SLAMF1 SLAMF7 SLC15A3 SLC15A4 SLC16A1 SLC16A3 SLC1A7 SLC22A15 SLC25A24 SLC25A43 SLC28A3 SLC31A1 SLC31A2 SLC35A1 SLC38A2 SLC44A1 SLC47A1 SLC4A10 SLC4A4 SLC5A10 SLC6A6 SLCO4A1 SLCO4C1 SLCO5A1 SLIRP SLITRK4 SLPI SMAD1 SMAD7 SMC1A SMIM10L1 SMIM30 SNED1 SNN SNRK SNRPB2 SNRPD2 SNRPE SNRPG SNX18 SNX22 SNX3 SNX4 SNX5 SOCS2 SOCS3 SOD1 SORCS2 SORD SORL1 SP1 SPAG9 SPI1 SPOCK2 SPON2 SPRY2 SPTBN1 SPTBN5 SPTY2D1 SRP14 SRP9 SS18L2 SSH2 SSPN ST3GAL6 ST6GALNAC2 STAB1 STARD3NL STARD4 STAT3 STAT4 STAT5B STK17A STK24 STK26 STK38 STK40 STOM STS STT3B STX11 SUB1 SUGT1 SULF2 SUMO1 SVIP SWAP70 SYAP1 SYK SYNE1 SYNE2 SYNE3 SYNM SYNPO SYTL2 SYTL3 TAF11 TAF13 TAF1D TAF4B TAF7 TAF9 TAGAP TAGLN TAGLN2 TAS2R43 TASL TAX1BP1 TBC1D1 TBC1D14 TBC1D22A TBC1D30 TBC1D3L TBC1D9 TBCA TBL1X TBX21 TBXAS1 TCEANC TCF4 TCP11L2 TDRP TECPR2 TERF2 TFB2M TFDP1 TFDP2 TGFBR1 TGFBR2 TGFBR3 TGM3 THAP12 THEMIS2 TIFA TIGD3 TIMM23 TIMM8B TIMP2 TIPARP TIPE1 TLE3 TLR10 TLR2 TLR5 TM6SF1 TMA7 TMCC3 TMCO1 TMED8 TMEM123 TMEM126A TMEM126B TMEM138 TMEM14B TMEM14C TMEM154 TMEM156 TMEM158 TMEM165 TMEM167A TMEM200A TMEM256 TMEM71 TMEM9B TMIGD3 TMSB4Y TMX1 TNFRSF10A TNFRSF10B TNFRSF10C TNFRSF13B TNFRSF13C TNFRSF17 TNFSF10 TNFSF13B TNFSF8 TNKS2 TNNT1 TOGARAM2 TOMM5 TOMM6 TOMM7 TOP1MT TPCN2 TPD52L2 TPMT TPPP TPPP3 TPRKB TPST1 TPT1 TPX2 TRAF1 TRAF3 TRAF5 TRAPPC10 TRAPPC12 TRAPPC13 TRAPPC14 TREM1 TREML2 TRIAP1 TRIM25 TRIM46 TRIM52 TRIM59 TRIM69 TRIP6 TRMO TRMT10C TRPC4AP TRPC6 TRPM2 TSC22D3 TSEN54 TSPAN2 TSPEAR TSPOAP1 TTC16 TTC22 TTC24 TTC33 TTC38 TUBGCP3 TUFT1 TXK TXLNG TXN TXNDC17 TXNDC5 TXNDC9 TXNL1 UAP1L1 UBA1 UBAC1 UBE2F UBE2J1 UBE2N UBL5 UBN1 UBQLN1 UBXN2B UFD1 UFM1 UHMK1 UQCR10 UQCR11 UQCRB UQCRH UQCRQ USP1 USP10 USP12 USP16 USP28 USP4 USP6NL USP9Y UTY UVRAG VAMP8 VASP VBP1 VCP VIM VIT VNN1 VPS41 VSIG4 VSIR VTI1A VWDE WBP4 WDFY3 WDR33 WDR49 WDR5B WDR82 WDR89 XCR1 XKR8 XPC XPO6 XRCC4 XRCC6 YES1 YOD1 YPEL1 YWHAB YY1AP1 ZBED1 ZBTB18 ZBTB24 ZBTB32 ZBTB33 ZBTB37 ZBTB6 ZC3H12D ZC3H15 ZCCHC10 ZCCHC17 ZDBF2 ZDHHC18 ZDHHC20 ZDHHC7 ZFAND6 ZFP91 ZFX ZFY ZMAT2 ZNF12 ZNF124 ZNF14 ZNF141 ZNF18 ZNF181 ZNF184 ZNF22 ZNF267 ZNF32 ZNF322 ZNF333 ZNF407 ZNF430 ZNF467 ZNF484 ZNF487 ZNF516 ZNF552 ZNF594 ZNF595 ZNF600 ZNF680 ZNF718 ZNF746 ZNF761 ZNF765 ZNF791 ZNF808 ZNF813 ZNF816 ZNF823 ZNF845 ZNF888 ZNF92 ZNG1A ZNG1E ZNHIT3 ZRSR2 ZSWIM6 ZXDC ZYG11B
Column: pone.0255337.s006.xlsx-Multi-Omics_Post-Clustering-S6_Table_Ranks_for_all_features_as_determined_by_recursive_feature_elimination_using_SVM_SVMRFE
Caption: Table 4, **S6 Table**  Ranks for all features as determined by recursive feature elimination using SVM (SVMRFE).(XLSX)  Click here for additional data file

Paper: PMC8386883 (part 2 of 2)
